Paper: PMC10848380
Source: Rummagene, which extracts columns of genes from supplementary tables. Genes are given as human symbols even where the study used another organism, and not in the table's order.

Column: 12967_2024_Article_4911.nxml-Table_1-Gene_symbol
Genes (47): ABCA4 ABHD12 AGBL5 AHR ARHGEF18 ARL2BP ARL6 CERKL CLRN1 CNGB1 CRB1 DHDDS DHX38 EYS GUCA1B HGSNAT HK1 IFT140 IFT43 KIZ LRAT MAK MT-ATP6 MYO7A NEK2 NR2E3 OFD1 PCARE PDE6B POMGNT1 PRPF31 PRPF6 PRPF8 RBP3 REEP6 RGR RHO RP1 RP9 RPE65 SCAPER SEMA4A SLC7A14 SNRNP200 USH1C USH2A ZNF408

Column: 12967_2024_Article_4911.nxml-Table_1-Gene_symbol_1
Genes (46): AHI1 AIPL1 ARL3 BBS2 BEST1 CA4 CDHR1 CNGA1 CRX CWC27 EXOSC2 FAM161A FLVCR1 FSCN2 GGCX IDH3A IDH3B IFT172 IFT88 IMPDH1 IMPG2 KIAA1549 KLHL7 MERTK NRL PANK2 PDE6A PDE6G PRCD PROM1 PRPF3 PRPF4 PRPH2 RDH12 RLBP1 ROM1 RP2 RPGR SAG SPATA7 TOPORS TRNT1 TTC8 TUB TULP1 ZNF513

Column: 12967_2024_Article_4911.nxml-Table_3-Gene_symbol
Genes (50): ABCA4 ABHD12 AGBL5 AHR ARHGEF18 ARL6 CERKL CLRN1 CNGA1 CNGB1 CRB1 DHDDS DHX38 EYS GABRD GGCX GJA1 GTF2I GTF2IRD1 GUCA1B HGSNAT HK1 IFT140 IFT43 KIZ KRAS LIMK1 LRAT MAK MYO7A NEK2 NR2E3 OFD1 PDE6B PRPF31 PRPF6 PRPF8 RBP3 REEP6 RHO RP1 RP9 RPE65 SCAPER SEMA4A SLC7A14 SUFU USH1C USH2A ZNF408

Column: 12967_2024_Article_4911.nxml-Table_3-Gene_symbol_1
Genes (50): AHI1 AIPL1 ARL2BP ARL3 BBS2 BEST1 CA4 CDHR1 CRX CWC27 EXOSC2 FAM161A FLVCR1 FSCN2 IDH3A IDH3B IFT172 IFT88 IMPDH1 IMPG2 KIAA1549 KLHL7 MERTK MT-ATP6 NRL PANK2 PCARE PDE6A PDE6G POMGNT1 PRCD PROM1 PRPF3 PRPF4 PRPH2 RDH12 RGR RLBP1 ROM1 RP2 RPGR SAG SNRNP200 SPATA7 TOPORS TRNT1 TTC8 TUB TULP1 ZNF513

Column: 12967_2024_4911_MOESM3_ESM.xlsx-Sheet_1-Target_symbol
Genes (711): ABAT ABCA1 ABCC1 ABCC2 ABCC8 ABCC9 ABL1 ACAA1 ACE ACHE ACLY ACP3 ACTN1 ADA ADH1A ADH1B ADH1C ADORA1 ADORA2A ADORA2B ADORA3 ADRA1A ADRA1B ADRA1D ADRA2A ADRA2B ADRA2C ADRB1 ADRB2 ADRB3 AGTR1 AKR1B1 AKR1C2 AKR1D1 ALAD ALB ALDH2 ALK ALOX5 ALPG AMY2A ANO1 ANXA1 ANXA2 ANXA3 ANXA4 ANXA5 AOC3 APOC3 APP AR ARL2 ATIC ATP1A1 ATP2C1 ATP4A ATP4B ATP6V1B2 ATP6V1C1 AVPR1A AVPR1B AVPR2 AXL BCHE BCL2 BCR BDKRB2 BGLAP BLVRB BMPR1A BMPR2 BRAF BST1 BTK C1R C1S C3 C4A C4B C5 CA1 CA12 CA14 CA2 CA3 CA4 CA7 CACNA1B CACNA1C CACNA1D CACNA1E CACNA1F CACNA1G CACNA1H CACNA1I CACNA1S CACNA2D1 CACNA2D2 CACNB1 CACNB2 CACNB3 CACNB4 CACNG1 CALCA CALCB CALCR CALCRL CALM1 CALM2 CALY CAMLG CARTPT CASP3 CASR CAT CCDC51 CCKAR CCKBR CCND1 CCR4 CCR5 CD19 CD22 CD247 CD274 CD33 CD3D CD3E CD3G CD4 CD44 CD52 CD79B CD80 CD86 CDA CDK4 CDK6 CFTR CHRFAM7A CHRM1 CHRM2 CHRM3 CHRM4 CHRM5 CHRNA10 CHRNA2 CHRNA3 CHRNA4 CHRNA7 CHRNB2 CHRNB4 CKB CKM CKMT1A CKMT1B CKMT2 CLCN2 CNR1 CNR2 COL1A1 COL2A1 COL3A1 COMT CPB2 CPS1 CPT1A CPT2 CRBN CSF1R CSF2RA CSF2RB CSF3R CTLA4 CXCR4 CYP11A1 CYP11B1 CYP17A1 CYP19A1 CYP51A1 CYSLTR1 CYSLTR2 DBH DCK DDC DDR2 DGAT2 DHFR DHODH DMD DNMT1 DPEP1 DPP4 DPYD DRD1 DRD2 DRD3 DRD4 DRD5 ECHS1 EDNRA EDNRB EEF2 EGF EGFR ELANE ELOVL4 EPHA2 EPOR ERBB2 ERBB4 ESR1 ESR2 ESRRG ETFDH EZH2 F10 F11 F12 F13A1 F13B F2 F2R F3 F5 F7 F8 F9 FADS1 FADS2 FASN FCER1A FCER1G FCGR1A FCGR2A FCGR2B FCGR3A FCGR3B FDPS FFAR1 FFAR4 FGA FGB FGF1 FGF2 FGFR1 FGFR2 FGFR3 FGFR4 FGG FKBP1A FLT1 FLT3 FLT4 FN1 FNTA FNTB FOLH1 FRK FSHR FTH1 FTL FXYD2 GAA GABBR1 GABBR2 GABRA1 GABRA2 GABRA3 GABRA4 GABRA5 GABRA6 GABRB1 GABRB2 GABRB3 GABRG2 GAMT GANAB GANC GART GAST GCGR GGCX GGPS1 GHR GHRHR GLP1R GLP2R GLRA1 GLRA2 GLRA3 GNRHR GRIA1 GRIN1 GRIN2A GRIN2B GRIN2D GRIN3A GRIN3B GRM5 GSR GSS GUCY1A2 GUCY2C HADH HAO1 HBA1 HBA2 HBB HCAR2 HCAR3 HCRTR1 HCRTR2 HDAC1 HDAC2 HDAC3 HDAC6 HDAC9 HMGCR HMMR HPD HPRT1 HRH1 HRH2 HRH3 HRH4 HSD11B1 HSD17B10 HTR1A HTR1B HTR1D HTR1F HTR2A HTR2B HTR2C HTR3A HTR4 HTR7 ICAM1 IDE IDH1 IDH2 IFNAR1 IFNAR2 IFNG IFNGR1 IFNGR2 IGF1R IKBKB IL11RA IL12B IL17A IL1B IL1R1 IL23A IL2RA IL2RB IL2RG IL3RA IL4R IL5 IL5RA IL6 IL6R IMPDH1 IMPDH2 INSR ITGA2B ITGA4 ITGAL ITGAV ITGAX ITGB1 ITGB3 ITGB7 JAK1 JAK2 JAK3 JUN KCNA1 KCNA10 KCNA2 KCNA3 KCNA4 KCNA5 KCNA6 KCNA7 KCNB1 KCNB2 KCNC1 KCNC2 KCNC3 KCND1 KCND2 KCND3 KCNH2 KCNJ1 KCNJ11 KCNJ12 KCNJ3 KCNJ8 KCNK2 KCNK3 KCNK9 KCNMA1 KCNN4 KCNQ1 KDR KEAP1 KIT KLK3 KLKB1 KRT12 KRT2 LCK LDHA LDHB LEPR LHCGR LIPF LPL LTA M6PR MAOA MAOB MAP1A MAP2 MAP2K1 MAP2K2 MAP3K1 MAP4 MAPK1 MAPK11 MAPK3 MAPT MB MC1R MC2R MC4R MET MGAM MME MMP9 MMUT MPL MR1 MRC1 MS4A1 MS4A2 MT-ND1 MTNR1A MTNR1B MTOR MTR MTTP NDUFV3 NFKB1 NISCH NNMT NOD2 NOS1 NOS2 NOS3 NPC1L1 NPR1 NPR2 NPY NR1H4 NR1I2 NR3C1 NR3C2 NTRK1 NTRK2 NTRK3 NTSR2 OPRD1 OPRK1 OPRM1 OXTR P2RX4 P2RY12 PAH PARP1 PARP2 PARP3 PCSK9 PDCD1 PDE10A PDE3A PDE4A PDE4B PDE4C PDE4D PDE5A PDGFRA PDGFRB PDK1 PDXK PGA5 PGF PGR PIK3CA PIK3CD PIK3CG PLA2G10 PLA2G2A PLAT PLG PLIN3 PNLIP PNP POLA1 POLB POLE POLE2 POLE3 POLE4 PPARA PPARD PPARG PPIA PPIF PPP3R2 PRDX5 PRKAB1 PRKCA PRLR PROC PROCR PROS1 PSMB1 PSMB10 PSMB2 PSMB5 PSMB8 PSMB9 PTAFR PTGER1 PTGER2 PTGER3 PTGER4 PTGFR PTGIR PTGIS PTGS1 PTGS2 PTH1R PTH2R PTK2B QPRT RAF1 RAMP1 RAMP2 RAMP3 RARA RARB RARG REN RET RFK ROCK1 ROCK2 ROS1 RPE65 RPL3 RRM1 RRM2 RRM2B RXRA RXRB RXRG RYR1 RYR2 S1PR1 S1PR3 S1PR5 SCN10A SCN11A SCN1A SCN1B SCN2A SCN2B SCN3A SCN3B SCN4A SCN4B SCN5A SCN8A SCN9A SCNN1A SCNN1B SCNN1D SCNN1G SCTR SDHA SELP SERPINC1 SERPIND1 SHBG SI SIGMAR1 SLAMF7 SLC12A1 SLC12A2 SLC12A3 SLC12A4 SLC12A5 SLC18A1 SLC18A2 SLC1A5 SLC22A11 SLC22A12 SLC22A6 SLC22A8 SLC25A4 SLC25A5 SLC25A6 SLC52A2 SLC5A2 SLC5A5 SLC6A1 SLC6A2 SLC6A3 SLC6A4 SLC6A8 SLC7A11 SLC7A3 SLC7A7 SLC8A1 SLC9A3 SMN1 SMO SNAP25 SOAT1 SOST SQLE SRC SRD5A1 SRD5A2 SSTR1 SSTR2 SSTR3 SSTR4 SSTR5 SV2A SYK SYT2 TAAR1 TACR1 TACSTD2 TEK TFPI TFRC TGFB1 TGFBR2 TH THRA THRB TK2 TLR2 TLR4 TLR7 TLR9 TNF TNFRSF1A TNFRSF8 TNFSF11 TNFSF13B TNNC1 TOP1 TOP1MT TOP2A TOP2B TPH1 TPH2 TPK1 TPMT TPO TRHR TRPA1 TRPM8 TRPV1 TRPV3 TSHR TTR TUBA1A TUBA4A TUBB TUBB1 TUBB3 TUBB4B TUBD1 TUBE1 TUBG1 TXNRD1 TYMP TYMS TYR UGCG VAMP1 VAMP2 VDR VEGFA VEGFB VKORC1 VKORC1L1 VWF XDH XIAP XPO1 YES1

Column: 12967_2024_4911_MOESM7_ESM.xlsx-KDT_CLUSTERS-Relevant_KDT
Genes (109): ACP3 ACTN1 ADORA2B ALOX5 ANXA1 AXL BLVRB BTK C1S CA12 CA7 CACNA1B CACNA1C CACNA1S CACNA2D1 CACNB1 CACNG1 CALY CASP3 CD52 CHRNB2 CKM CKMT1A CKMT1B COL3A1 CSF2RA CSF3R DDR2 DGAT2 EDNRA EGFR ELOVL4 EPHA2 F2R FCGR2A FGF1 FGF2 FGFR3 FKBP1A FN1 GABBR2 GABRA1 GABRA2 GABRA6 GABRB2 GABRG2 GLRA2 GRIN1 GRIN2B GRIN3A GUCY1A2 HBA1 HBA2 HBB HRH3 HTR1B IFNAR2 IL2RG IL5 ITGAL ITGAX ITGB1 KCNC1 KCNC2 KCNJ11 KCNK9 KCNMA1 KDR KRT2 MAP1A MAP2 MAP3K1 MAPT NFKB1 NOD2 OPRM1 PDGFRA PIK3CD PLAT POLB PPP3R2 PSMB10 PSMB8 PSMB9 PTGER3 PTH2R PTK2B RAF1 RARG ROCK1 ROCK2 RYR1 S1PR5 SCN1A SCN1B SCN2A SLC12A4 SLC12A5 SLC25A4 SLC6A1 SNAP25 SRD5A1 SSTR3 SV2A TACSTD2 THRB TLR2 TRPV3 TYR
